Paper: PMC12069195
Source: Rummagene, which extracts columns of genes from supplementary tables. Genes are given as human symbols even where the study used another organism, and not in the table's order.

Column: 12672_2025_Article_2584.nxml-Table_1-Gene
Genes (9): DDX52, EXOSC5, GEMIN4, LSM6, MPHOSPH6, MRPL10, NOL10, NSUN4, USP36

Column: 12672_2025_Article_2584.nxml-Table_2-Gene
Genes (10): CHD7, DDX52, ERI3, GEMIN4, ISG20L2, LSM6, MPHOSPH6, MRPL10, NOL10, NSUN4

Column: 12672_2025_Article_2584.nxml-Table_4-Gene
Genes (5): MPHOSPH6, MRPL10, MTERF4, NSUN4, TP53

Column: 12672_2025_2584_MOESM2_ESM.csv--Table_S1_Geneset_of_ribosome
Genes (322): AATF, ABCE1, ABT1, ANG, BMS1, BOP1, BRF1, BRIX1, BUD23, BYSL, C1D, C1QBP, CAVIN1, CHD7, CUL4A, CUL4B, DCAF13, DDX10, DDX11, DDX17, DDX18, DDX21, DDX27, DDX28, DDX31, DDX3X, DDX47, DDX49, DDX51, DDX52, DDX54, DDX56, DHX29, DHX30, DHX37, DIMT1, DIS3, DKC1, DROSHA, EBNA1BP2, EFL1, EIF2A, EIF4A3, EIF6, EMG1, ERAL1, ERCC2, ERI1, ERI2, ERI3, ESF1, EXOSC1, EXOSC10, EXOSC2, EXOSC3, EXOSC4, EXOSC5, EXOSC6, EXOSC7, EXOSC8, EXOSC9, FASTKD2, FBL, FBLL1, FCF1, FDXACB1, FRG1, FTSJ3, GAR1, GEMIN4, GLUL, GNL2, GNL3L, GTF2H5, GTF3A, GTF3C1, GTF3C2, GTF3C3, GTF3C4, GTF3C5, GTF3C6, GTPBP10, GTPBP4, HEATR1, HEATR3, HELB, HELQ, IMP3, IMP4, IPPK, ISG20, ISG20L2, KAT2B, KRI1, KRR1, LAS1L, LSG1, LSM6, LTO1, LTV1, LYAR, MACROH2A1, MACROH2A2, MAK16, MALSU1, MARS1, MDN1, METTL15, METTL16, METTL17, METTL5, MPHOSPH10, MPHOSPH6, MPV17L2, MRM1, MRM2, MRM3, MRPL1, MRPL10, MRPL20, MRPL22, MRPL36, MRPS11, MRPS2, MRPS7, MRTO4, MTERF3, MTERF4, MTG2, MTOR, MTREX, MYBBP1A, NAF1, NAT10, NGDN, NHP2, NIFK, NIP7, NLE1, NMD3, NOB1, NOC2L, NOC4L, NOL10, NOL11, NOL6, NOL8, NOL9, NOLC1, NOM1, NOP10, NOP14, NOP16, NOP2, NOP53, NOP56, NOP58, NOP9, NPM1, NPM3, NSA2, NSUN3, NSUN4, NSUN5, NUCLEOLIN, NUDT16, NUP88, NVL, PA2G4, PAK1IP1, PDCD11, PELP1, PES1, PIH1D1, PIH1D2, PIN4, POLR1B, POLR1E, POLR1G, POP4, POP5, POP7, PPAN, PRKDC, PTEN, PWP1, PWP2, RAN, RBFA, RBIS, RCL1, REXO4, RIOK1, RIOK2, RIOK3, RIOX2, RNASEL, RPF1, RPF2, RPL10, RPL10A, RPL10L, RPL11, RPL14, RPL23A, RPL24, RPL26, RPL26L1, RPL27, RPL3, RPL35, RPL35A, RPL38, RPL3L, RPL5, RPL6, RPL7, RPL7A, RPL7L1, RPLP0, RPP25, RPP30, RPP38, RPP40, RPS10, RPS14, RPS15, RPS16, RPS17, RPS19, RPS2, RPS21, RPS24, RPS25, RPS27, RPS27L, RPS28, RPS5, RPS6, RPS7, RPS8, RPS9, RPSA, RPUSD1, RPUSD2, RPUSD3, RPUSD4, RRP1, RRP12, RRP15, RRP1B, RRP36, RRP7A, RRP8, RRP9, RRS1, RSL1D1, RSL24D1, SAMTOR, SART1, SBDS, SDAD1, SENP3, SHQ1, SIRT7, SMARCA4, SMARCB1, SNU13, SPIN1, SRFBP1, SURF6, SUV39H1, TAF1B, TBL3, TCOF1, TENT4B, TEX10, TFB1M, TFB2M, THUMPD1, TP53, TRAF7, TRMT112, TRMT61B, TSC1, TSR1, TSR2, TSR3, URB1, URB2, USP36, UTP11, UTP14A, UTP14C, UTP15, UTP18, UTP20, UTP23, UTP25, UTP3, UTP4, UTP6, VCX, WBP11, WDR12, WDR18, WDR3, WDR36, WDR43, WDR46, WDR55, WDR74, WDR75, XPO1, XRCC5, XRN2, YBEY, ZCCHC4, ZNF622, ZNF658, ZNHIT3, ZNHIT6

Column: 12672_2025_2584_MOESM2_ESM.csv--Unnamed_1
Genes (323): AATF, ABCE1, ABT1, ANG, BMS1, BOP1, BRF1, BRIX1, BUD23, BYSL, C1D, C1QBP, CAVIN1, CHD7, CUL4A, CUL4B, DCAF13, DDX10, DDX11, DDX17, DDX18, DDX21, DDX27, DDX28, DDX31, DDX3X, DDX47, DDX49, DDX51, DDX52, DDX54, DDX56, DHX29, DHX30, DHX37, DIMT1, DIS3, DKC1, DROSHA, EBNA1BP2, EFL1, EIF2A, EIF4A3, EIF6, EMG1, ERAL1, ERCC2, ERI1, ERI2, ERI3, ESF1, EXOSC1, EXOSC10, EXOSC2, EXOSC3, EXOSC4, EXOSC5, EXOSC6, EXOSC7, EXOSC8, EXOSC9, FASTKD2, FBL, FBLL1, FCF1, FDXACB1, FRG1, FTSJ3, GAR1, GEMIN4, GLUL, GNL2, GNL3L, GTF2H5, GTF3A, GTF3C1, GTF3C2, GTF3C3, GTF3C4, GTF3C5, GTF3C6, GTPBP10, GTPBP4, HEATR1, HEATR3, HELB, HELQ, IMP3, IMP4, IPPK, ISG20, ISG20L2, KAT2B, KRI1, KRR1, LAS1L, LSG1, LSM6, LTO1, LTV1, LYAR, MACROH2A1, MACROH2A2, MAK16, MALSU1, MARS1, MDN1, METTL15, METTL16, METTL17, METTL5, MPHOSPH10, MPHOSPH6, MPV17L2, MRM1, MRM2, MRM3, MRPL1, MRPL10, MRPL20, MRPL22, MRPL36, MRPS11, MRPS2, MRPS7, MRTO4, MTERF3, MTERF4, MTG2, MTOR, MTREX, MYBBP1A, NAF1, NAT10, NGDN, NHP2, NIFK, NIP7, NLE1, NMD3, NOB1, NOC2L, NOC4L, NOL10, NOL11, NOL6, NOL8, NOL9, NOLC1, NOM1, NOP10, NOP14, NOP16, NOP2, NOP53, NOP56, NOP58, NOP9, NPM1, NPM3, NSA2, NSUN3, NSUN4, NSUN5, NUCLEOLIN, NUDT16, NUP88, NVL, PA2G4, PAK1IP1, PDCD11, PELP1, PES1, PIH1D1, PIH1D2, PIN4, POLR1B, POLR1E, POLR1G, POP4, POP5, POP7, PPAN, PRKDC, PTEN, PWP1, PWP2, RAN, RBFA, RBIS, RCL1, REXO4, RIOK1, RIOK2, RIOK3, RIOX2, RNASEL, RPF1, RPF2, RPL10, RPL10A, RPL10L, RPL11, RPL14, RPL23A, RPL24, RPL26, RPL26L1, RPL27, RPL3, RPL35, RPL35A, RPL38, RPL3L, RPL5, RPL6, RPL7, RPL7A, RPL7L1, RPLP0, RPP25, RPP30, RPP38, RPP40, RPS10, RPS14, RPS15, RPS16, RPS17, RPS19, RPS2, RPS21, RPS24, RPS25, RPS27, RPS27L, RPS28, RPS5, RPS6, RPS7, RPS8, RPS9, RPSA, RPUSD1, RPUSD2, RPUSD3, RPUSD4, RRP1, RRP12, RRP15, RRP1B, RRP36, RRP7A, RRP8, RRP9, RRS1, RSL1D1, RSL24D1, SAMTOR, SART1, SBDS, SDAD1, SENP3, SHQ1, SIRT7, SMARCA4, SMARCB1, SNU13, SPIN1, SPNS1, SRFBP1, SURF6, SUV39H1, TAF1B, TBL3, TCOF1, TENT4B, TEX10, TFB1M, TFB2M, THUMPD1, TP53, TRAF7, TRMT112, TRMT61B, TSC1, TSR1, TSR2, TSR3, URB1, URB2, USP36, UTP11, UTP14A, UTP14C, UTP15, UTP18, UTP20, UTP23, UTP25, UTP3, UTP4, UTP6, VCX, WBP11, WDR12, WDR18, WDR3, WDR36, WDR43, WDR46, WDR55, WDR74, WDR75, XPO1, XRCC5, XRN2, YBEY, ZCCHC4, ZNF622, ZNF658, ZNHIT3, ZNHIT6

Column: 12672_2025_2584_MOESM3_ESM.xlsx-Sheet1-Unnamed_2
Genes (58): ABT1, ANG, CHD7, DDX51, DDX52, DHX29, DHX37, EIF6, ERI3, EXOSC5, EXOSC9, GEMIN4, GNL2, GTF3A, GTPBP10, GTPBP4, HEATR1, HEATR3, ISG20, ISG20L2, LSM6, MPHOSPH6, MRPL10, MRPL36, NMD3, NOL10, NOL8, NOP10, NSUN4, NUCLEOLIN, POLR1B, POLR1E, PPAN, PRKDC, PWP1, RCL1, RIOK2, RPL24, RPL3, RPL3L, RPP25, RPS2, RPS27L, RPS28, RPUSD3, RRP1, SART1, TAF1B, TEX10, TRMT61B, TSR1, USP36, UTP14C, UTP23, UTP6, WBP11, WDR36, WDR46

Column: 12672_2025_2584_MOESM4_ESM.xlsx-Sheet1-Unnamed_2
Genes (26): DDX10, DDX56, DHX37, ERI1, EXOSC5, EXOSC9, FTSJ3, GEMIN4, LSM6, LYAR, MAK16, MPHOSPH6, MRPL10, MYBBP1A, NOL10, NOL9, NOM1, NSUN4, POP5, RPL11, RPL3L, RPS5, RPSA, SMARCA4, UTP23, WDR46

Column: 12672_2025_2584_MOESM5_ESM.xlsx-Sheet1-Unnamed_2
Genes (42): DDX10, DDX52, DDX56, DHX37, EIF2A, EIF6, ERI1, ERI3, EXOSC5, EXOSC9, FTSJ3, GEMIN4, HEATR1, ISG20L2, KRI1, LSM6, LYAR, MAK16, MPHOSPH6, MRM1, MRPL36, MRPS11, MYBBP1A, NOL10, NOL9, NOM1, NOP58, NSUN4, PWP2, RPL10L, RPL11, RPS10, RPS28, RPS5, RPSA, RRP15, SDAD1, SMARCA4, UTP23, UTP6, WDR46, XPO1

Column: 12672_2025_2584_MOESM6_ESM.xlsx-Sheet1-Unnamed_2; 12672_2025_2584_MOESM6_ESM.xlsx-Sheet1-Unnamed_12
Genes (32): AATF, DIS3, DROSHA, EIF4A3, EIF6, FTSJ3, GTF3C4, GTPBP10, HEATR3, KAT2B, LSM6, MPHOSPH6, MRPL36, MTERF4, MTOR, NOL10, NSUN4, NUP88, POLR1E, POP5, RBFA, RPS16, RPS2, RPS21, RRP36, SHQ1, TFB1M, TRMT61B, USP36, UTP23, WDR36, WDR75

Column: 12672_2025_2584_MOESM7_ESM.xlsx-Sheet1-Unnamed_2; 12672_2025_2584_MOESM7_ESM.xlsx-Sheet1-Unnamed_12
Genes (42): DDX10, DDX51, DIS3, EIF6, ERI1, EXOSC10, EXOSC9, FASTKD2, FTSJ3, LSM6, LYAR, MAK16, METTL15, MPHOSPH6, MRM2, MRPL1, MRPL36, MRPS11, MTERF4, MTG2, MTOR, NMD3, NOL10, NOM1, NSUN4, POLR1B, POP5, PWP2, RBIS, RPL10A, RPL7L1, RPLP0, RPP38, RPS10, RPS5, RPSA, UTP15, UTP23, UTP6, WDR3, WDR46, ZNHIT3

Column: 12672_2025_2584_MOESM8_ESM.xlsx-Sheet1-Table_S7_Summary_data-level_Mendelian_randomization_analysis_for_association_between_ribosome_gene_expression_and_prostate_cancer_in_discovery_stage; 12672_2025_2584_MOESM8_ESM.xlsx-Sheet1-Unnamed_11
Genes (26): CHD7, DDX31, FDXACB1, GNL2, HEATR3, MPHOSPH6, MRPL10, MRPL36, MTERF4, NOP10, NSUN4, PDCD11, POLR1E, PWP1, RIOK2, RPL3, RPS16, RPUSD2, RRP36, SHQ1, TP53, TRMT61B, USP36, UTP23, WDR36, WDR75

Column: 12672_2025_2584_MOESM9_ESM.xlsx-Sheet1-Unnamed_11
Genes (33): DDX51, EIF6, ERI1, EXOSC10, EXOSC9, FDXACB1, FTSJ3, MAK16, METTL15, MRM3, MRPL1, MRPL10, MRPL36, MTERF4, MTOR, NMD3, NSUN4, POP5, RBIS, RIOK3, RPL10A, RPL11, RPL7L1, RPS5, RPSA, SAMTOR, SDAD1, SENP3, TP53, TSR3, UTP23, UTP6, WDR3
